Paper: PMC549397
Source: Rummagene, which extracts columns of genes from supplementary tables. Genes are given as human symbols even where the study used another organism, and not in the table's order.

Column: gki230.nxml--Gene
Caption: orthologous promoter sets for the genes KCNJ11, ABCC8, GIPR, GCG and GLP1R (models M1–M5, **Table 2**)  Model evaluationKCNJ11ABCC8GIPRGCGGLP1R
Genes (26): PCSK2 KCNJ3 IRS1 PCSK1 SLC2A2 GLP1R IGF1R GIPR GCK CACNA1H KCNJ11 INSR LEPR CACNA1A GCKR IGF1 CACNA1D NPY1R ANXA7 KCNJ6 ABCC8 INS KCNJ5 ITPR3 GCG GCGR

Column: gki230.nxml--Origin
Caption: orthologous promoter sets for the genes KCNJ11, ABCC8, GIPR, GCG and GLP1R (models M1–M5, **Table 2**)  Model evaluationKCNJ11ABCC8GIPRGCGGLP1R
Genes (5): GLP1R ABCC8 KCNJ11 GCG GIPR
